Paper: PMC8547013
Gene lists read by software from the paper's tables and supplementary files (Rummagene). Names were converted to human gene symbols, whatever the organism studied; row order is not kept.

Column: msystems.01374-20_st002.docx-0-Gene
Genes (6): GAPDH, IL6, NFKB1, TJP1, TLR2, TLR4
